Paper: PMC9798030
Source: Rummagene, which extracts columns of genes from supplementary tables. Genes are given as human symbols even where the study used another organism, and not in the table's order.

Column: mmc2.xlsx-Genetic_Traits_disease-REPORTED_GENE_S
Caption: years; 51% males, 49% females and 1,240 measurements derived from multi-omics data (Figure 1B; **Table S1**)  Table S1. All features in each section, related to Figure 1
Genes (2202): ABCA1, ABCA13, ABCA7, ABCC1, ABCC11, ABCG2, ABCG8, ABI3, ABI3BP, ABL2, ABO, ABTB3, ACAD10, ACAN, ACBD4, ACCS, ACE, ACHE, ACOX2, ACOXL, ACSL1, ACSL6, ACSM1, ACTL9, ACTN2, ACTN3, ADAD1, ADAD2, ADAM12, ADAM19, ADAM23, ADAM29, ADAM30, ADAMTS17, ADAMTS20, ADAMTS6, ADAMTS7, ADAMTS9, ADAMTSL3, ADAR, ADCK5, ADCY2, ADCY3, ADCY5, ADCY8, ADCY9, ADGRB3, ADGRG6, ADGRL2, ADGRL4, ADGRV1, ADH1B, ADH1C, ADH4, ADH7, ADK, ADNP, ADSS1, AFAP1, AFF1, AFF3, AGBL1, AGBL2, AGBL4, AGER, AGR3, AGTR2, AHI1, AHNAK, AHR, AHRR, AIF1, AIFM3, AK5, AKAP10, AKAP11, AKAP12, AKAP13, AKAP6, AKAP9, AKR1D1, AKT3, ALDH16A1, ALDH1A2, ALDH2, ALG10B, ALKBH8, ALLC, ALPK2, ALPL, AMFR, AMZ1, ANAPC1, ANGPT1, ANGPTL4, ANK1, ANK3, ANKH, ANKLE1, ANKRD27, ANKRD29, ANKRD55, ANKS1A, ANO3, ANO6, ANP32A, ANXA13, ANXA2, ANXA3, AOPEP, AP2A2, AP3S2, APIP, APOA1, APOA5, APOB, APOBEC4, APOC1, APOE, APOM, AQP2, AR, ARAP3, ARHGAP10, ARHGAP15, ARHGAP22, ARHGAP27, ARHGAP31, ARHGEF10L, ARHGEF12, ARHGEF26, ARHGEF38, ARID1B, ARID5B, ARL15, ARL4C, ARL6IP6, ARMC2, ARMC3, ARMH3, ARNT, ARNT2, ARRDC3, ASAH1, ASAP1, ASB1, ASB3, ASH1L, ASIP, ASTN2, ASZ1, ATAD5, ATAT1, ATCAY, ATF6B, ATF7IP, ATG10, ATG16L1, ATG5, ATM, ATP11A, ATP2A2, ATP2B1, ATP2B4, ATP5F1C, ATP6V1C2, ATP6V1H, ATXN1, ATXN2, AUTS2, B3GALT5, B3GAT1, B3GLCT, B3GNT2, B4GALT6, BABAM1, BACH1, BACH2, BAG3, BAG6, BAHCC1, BAK1, BANK1, BARD1, BARX1, BASP1, BATF, BATF3, BAZ2B, BBS9, BBX, BCAR1, BCAS1, BCAS3, BCKDHB, BCL10, BCL11A, BCL11B, BCL2, BCL2A1, BCL2L11, BCL7A, BDH1, BDNF, BEST3, BET1, BET1L, BHLHE40, BICC1, BICD1, BIK, BIN1, BLK, BLTP3A, BMAL1, BMP2, BMP4, BMP6, BMPER, BMPR1B, BNC2, BNIP1, BORCS5, BPTF, BRAF, BRCA2, BRD1, BRD7, BRINP2, BRIP1, BSG, BST1, BTBD8, BTBD9, BTN3A1, BTN3A3, BTNL2, C10orf67, C11orf21, C11orf65, C11orf87, C12orf42, C14orf39, C1QBP, C1QTNF6, C1QTNF7, C1orf53, C1orf94, C2, C2CD4A, C2CD4B, C3, C6orf15, C6orf47, C6orf62, C9orf72, CA8, CAAP1, CABLES1, CACNA1C, CACNA1D, CACNA1I, CACNA2D3, CACNB2, CADM2, CALB1, CALM3, CALN1, CAMK2B, CAMK2D, CAMK2G, CAMK4, CAMKK2, CAMTA1, CAND2, CAPN14, CAPN2, CAPSL, CARD11, CARD14, CARD6, CARD9, CARMIL1, CASP7, CASP8, CASQ2, CASR, CASS4, CASZ1, CATSPER2, CAV1, CBLB, CBX7, CCDC102B, CCDC170, CCDC59, CCDC68, CCDC77, CCDC81, CCDC85A, CCDC86, CCDC88B, CCDC88C, CCDC91, CCDC92, CCHCR1, CCL20, CCL21, CCL22, CCN4, CCND1, CCND2, CCND3, CCNE1, CCNQ, CCNY, CCR1, CCR4, CCR5, CCR6, CCR7, CD164, CD2, CD226, CD247, CD276, CD28, CD2AP, CD33, CD40, CD44, CD48, CD5, CD58, CD6, CD69, CD80, CD83, CD86, CDC42, CDC42EP3, CDC42SE2, CDC50B, CDCA7, CDH11, CDH13, CDH2, CDH3, CDH4, CDHR3, CDK2, CDK6, CDKAL1, CDKN1A, CDKN1B, CDKN2A, CDKN2B, CDKN3, CDYL2, CEBPE, CELF1, CELF2, CENPE, CENPO, CENPU, CENPV, CENPW, CEP68, CEP85L, CEPT1, CETP, CFB, CFDP1, CFH, CFI, CFL2, CGA, CGNL1, CHD3, CHD6, CHEK1, CHEK2, CHRM3, CHRNA3, CHRNA5, CHST12, CHST9, CHUK, CIITA, CILP2, CISD2, CLDN14, CLDN17, CLDN23, CLEC16A, CLEC19A, CLIC6, CLMB, CLMN, CLNK, CLPTM1L, CLSTN2, CLU, CMIP, CMKLR1, CMTM7, CNKSR2, CNNM2, CNTLN, CNTN4, CNTN5, CNTN6, CNTNAP1, CNTNAP2, COBL, COBLL1, COG5, COG6, COL10A1, COL11A1, COL1A2, COL21A1, COL23A1, COL25A1, COL4A1, COL4A2, COL6A3, COL8A1, COLGALT2, COPS8, COQ7, CORO1C, COX11, COX4I1, CPA6, CPEB4, CPNE8, CPS1, CPVL, CPZ, CR1, CR2, CREB5, CREBL2, CREM, CRHR1, CRHR2, CROCC, CROT, CRP, CRTAM, CRTC1, CRTC3, CSGALNACT1, CSGALNACT2, CSH1, CSK, CSMD1, CSMD3, CSNK1A1, CSRNP1, CSRNP3, CTAGE1, CTBP2, CTLA4, CTNNA2, CTNNA3, CTNNB1, CTNNBIP1, CTSB, CTSH, CUL3, CUL4A, CUX1, CUX2, CWC27, CWH43, CXCL12, CXCL13, CXCR4, CXCR5, CYBC1, CYCS, CYLC1, CYP17A1, CYP19A1, CYP24A1, CYP26B1, CYP2A6, CYRIA, CYTH4, D2HGDH, DAAM2, DAB1, DAB2, DAB2IP, DACH1, DAP, DAPK2, DAZL, DBH, DCAF1, DCAF8, DCBLD1, DCD, DCDC2C, DCLK2, DCLRE1B, DCSTAMP, DCTD, DCTN4, DDA1, DDAH1, DDB2, DDC, DDN, DDO, DDR1, DDRGK1, DDX39B, DDX6, DEF8, DEFB1, DEFB135, DENND1A, DENND1B, DENND2B, DEXI, DGKB, DGKD, DGKG, DGKK, DGKQ, DIAPH1, DIS3L2, DISC1, DKKL1, DLEU7, DLG2, DLGAP1, DLGAP2, DMD, DMRT1, DMRTA1, DNAH10, DNAH2, DNAH5, DNAH6, DNAJB4, DNAJC1, DNAJC24, DNASE1L3, DNER, DNM3, DNMT3A, DNMT3B, DOCK2, DOK3, DOT1L, DPF3, DPP6, DPP9, DPY19L3, DPYSL5, DRAM1, DRD1, DRD2, DSC3, DSP, DTNB, DUS4L, DUSP10, DUSP9, DYM, EBF1, EBF2, ECPAS, EDA, EDAR, EDEM1, EDN1, EDNRA, EEFSEC, EFEMP1, EGFR, EHBP1, EHMT2, EIF3H, EIF4A3, ELF1, ELK3, ELL, ELL2, ELMO1, ELOVL4, ELOVL7, ELP3, ELP4, EMB, EML6, EMSY, EMX1, ENPP6, ENTPD6, EOMES, EPAS1, EPB41L1, EPB41L3, EPHA1, EPHA3, EPO, EPS15, EPS15L1, ERAP1, ERBB2, ERBB3, ERBB4, ERBIN, ERC2, ERCC4, ERG, ERGIC1, ERLIN1, ESR1, ESR2, ESRRG, ETAA1, ETFA, ETS1, ETS2, ETV1, ETV5, ETV6, EVI5, EXD3, EXO1, EXOC1, EXOC2, EXOC3, EXOC4, EXT1, EXTL2, EYA1, F11, F2, F5, FA2H, FADS1, FAF1, FAM117B, FAM120B, FAM13A, FAM13B, FAM167A, FAM171A1, FAM180A, FAM20C, FAM227B, FAM234A, FAM241B, FAM47E, FAM91A1, FANCL, FARP1, FARP2, FARS2, FASLG, FAT1, FBLIM1, FBLN2, FBLN7, FBN2, FBRSL1, FBXL19, FBXL7, FBXO32, FBXO40, FBXO47, FBXW11, FCER1G, FCGR2A, FCHO2, FCHSD2, FCRL1, FCRL3, FERMT1, FERMT2, FEZ1, FGF10, FGF5, FGF6, FGFR2, FGFRL1, FGG, FGGY, FHIT, FHL5, FLACC1, FLG, FLRT2, FLT1, FMNL2, FN1, FNDC1, FNDC3B, FNIP1, FOXA1, FOXC1, FOXE1, FOXF1, FOXI3, FOXL1, FOXN1, FOXN3, FOXO1, FOXO3, FOXP1, FOXP4, FOXQ1, FRG1, FRMD4B, FRS2, FRY, FSHB, FSHR, FTO, FUBP1, FUBP3, FUT2, FUT8, FUT9, FXR1, FYN, GAB1, GABRA2, GABRB1, GABRG1, GABRG2, GAK, GALC, GALK2, GALNT10, GAREM1, GAS7, GATA3, GATA4, GATAD2A, GATM, GBA1, GBA3, GCC1, GCH1, GCK, GCKR, GDF5, GFM1, GFRA1, GFRA2, GHSR, GIP, GIPR, GJA1, GJA5, GLB1, GLI3, GLIS1, GLIS3, GLP2R, GLRA3, GLRX3, GMCL1, GMDS, GNA12, GNA14, GNAL, GNAT2, GNB4, GNPDA2, GOLIM4, GOPC, GOSR2, GPANK1, GPATCH1, GPATCH2L, GPC5, GPD2, GPM6A, GPN1, GPR160, GPR183, GPR19, GPR26, GPR35, GPR65, GPR78, GPRC5B, GPSM1, GPSM3, GPX6, GRAMD1B, GRB14, GRB2, GREB1, GREM1, GRHL1, GRIA1, GRIK1, GRIK2, GRIK3, GRIN2A, GRIN2B, GRK5, GRM3, GRM7, GRM8, GRP, GSAP, GSDMA, GSDMB, GSDME, GSTM1, GTF2I, GUCY1A1, GYPA, GYPC, GZMB, H4C8, H6PD, HAAO, HACE1, HAND2, HAO1, HBB, HBEGF, HCK, HCN1, HCN4, HCRTR2, HDAC4, HDAC7, HDAC9, HDGFL1, HEATR3, HECTD4, HECW1, HELQ, HERC1, HES6, HGFAC, HHEX, HHIP, HHIPL1, HIP1R, HIVEP3, HK1, HK3, HLA-A, HLA-B, HLA-C, HLA-DMB, HLA-DOA, HLA-DPA1, HLA-DPB1, HLA-DQA1, HLA-DQA2, HLA-DQB1, HLA-DQB2, HLA-DRA, HLA-DRB1, HMG20A, HMGA1, HMGA2, HNF1A, HNF1B, HNF4A, HNF4G, HNRNPC, HORMAD2, HOXA4, HOXB13, HOXD1, HPGD, HS3ST1, HS6ST3, HSD17B12, HSF2, HSF2BP, HSPA12A, HSPA4, HSPG2, HTR3C, HTR4, HTR6, HTRA1, HUNK, ICA1, ICOSLG, ID4, IFI30, IFI44L, IFIH1, IFNA21, IFNAR1, IFNGR2, IFNL4, IFNLR1, IFRD1, IGF1R, IGF2BP2, IGF2BP3, IGF2R, IGFBP2, IGFBP3, IGFBP4, IGFBP5, IGFBP7, IGH, IGLL1, IGSF5, IGSF9B, IKBKE, IKZF1, IKZF2, IKZF3, IKZF4, IL10, IL12A, IL12B, IL12RB2, IL13, IL16, IL18R1, IL18RAP, IL1A, IL1B, IL1R2, IL1RAP, IL1RAPL1, IL2, IL20RA, IL20RB, IL21, IL22RA2, IL23R, IL26, IL27, IL2RA, IL2RB, IL31, IL33, IL33R, IL6R, IL7R, ILRUN, IMMP2L, INA, INAVA, INCENP, INPP4A, INPP5A, INPP5D, INS, INS-IGF2, INSR, INTS10, INTS8, IPCEF1, IQCB1, IQGAP1, IQGAP2, IRAK1BP1, IREB2, IRF2BP2, IRF2BPL, IRF4, IRF5, IRF6, IRF7, IRF8, IRGM, IRS1, IRS2, IRX4, IRX5, IRX6, ISM1, ITGA1, ITGA11, ITGA4, ITGA8, ITGAM, ITGB8, ITIH1, ITLN1, ITPKB, ITPR1, ITPR3, ITSN2, JAG1, JAK2, JAKMIP2, JAZF1, JCAD, JMJD1C, JPH1, KANK1, KANSL1, KCNAB1, KCNC4, KCND3, KCNE2, KCNE3, KCNE4, KCNG2, KCNH2, KCNH7, KCNJ11, KCNJ5, KCNK16, KCNK3, KCNK5, KCNMA1, KCNMB2, KCNN2, KCNN3, KCNQ1, KCNQ5, KCNU1, KCNV1, KCTD8, KDM2A, KDM4A, KDM4B, KDR, KHDRBS2, KHDRBS3, KIAA0513, KIF11, KIF1B, KIF21B, KIF3A, KIF3B, KIF3C, KIF5B, KIF6, KIT, KITLG, KIZ, KL, KLF12, KLF13, KLF14, KLF4, KLF5, KLHDC7A, KLHL1, KLHL42, KLK3, KLRC4, KNL1, KRR1, KRT5, KRT85, KSR2, L3MBTL3, L3MBTL4, LACC1, LAMA1, LAMA3, LAMA5, LAMB1, LAMC1, LAMTOR4, LARGE1, LAT2, LBH, LBX1, LCA5L, LCE3A, LCORL, LDAH, LDB2, LDLR, LEF1, LEMD3, LEPR, LGR4, LGR6, LHCGR, LHPP, LHX3, LILRA3, LIMCH1, LIN28B, LINGO1, LINGO2, LIPA, LIPC, LMCD1, LMO1, LMO4, LMO7, LMX1B, LNX1, LOXL1, LOXL4, LPA, LPCAT1, LPIN2, LPL, LPP, LRFN2, LRFN5, LRIG1, LRMDA, LRP1, LRP1B, LRP5, LRRC10, LRRC32, LRRC34, LRRC7, LRRC8D, LRRIQ3, LRRIQ4, LRRK2, LSM7, LSP1, LST1, LTBP1, LTBR, LURAP1L, LUZP2, LVRN, LY86, LYPLAL1, LYST, MACF1, MACIR, MACROD2, MAD1L1, MADD, MAEA, MAEL, MAF, MAFB, MAGI1, MAGI2, MALT1, MAML3, MAMSTR, MAN2A1, MANBA, MAP2K1, MAP3K1, MAP3K11, MAP3K14, MAP3K20, MAP3K7CL, MAP3K8, MAPK1, MAPK10, MAPK3, MAPT, MARVELD3, MAST4, MASTL, MATN1, MAZ, MBD2, MBD5, MBL2, MBNL1, MBOAT1, MC1R, MC4R, MCCC1, MCF2L, MCM3AP, MCM8, MCTP1, MDGA2, MDM4, MECOM, MED1, MED13L, MED30, MEF2C, MEF2D, MEGF9, MEIS1, MERTK, MEX3C, MFAP2, MFHAS1, MGAT4A, MIA3, MICA, MICAL2, MICAL3, MICB, MICU3, MIGA1, MINPP1, MIPEP, MLANA, MLLT10, MME, MMEL1, MMP14, MMP16, MMP17, MMP20, MMP8, MMRN1, MNX1, MOB2, MORF4L1, MPHOSPH9, MPPED2, MPV17L, MPV17L2, MPZL2, MRAS, MRPL13, MRPS30, MRTFA, MS4A6A, MSR1, MSRA, MSRB3, MST1, MTAP, MTCL1, MTF1, MTHFD1L, MTHFR, MTMR11, MTMR3, MTNR1B, MTPN, MUC1, MUC2, MUC22, MUC5B, MX2, MYB, MYC, MYEOV, MYH7, MYH7B, MYL2, MYNN, MYO18B, MYO1D, MYO6, MYOCD, MYOM3, MYT1, NAB1, NABP1, NACA, NACA2, NAF1, NAT2, NAV2, NAV3, NCAM2, NCAN, NCAPG2, NCF2, NCF4, NCKAP5, NCOA1, NCOA2, NCOA3, NDFIP1, NDFIP2, NDST3, NDUFAF6, NDUFS1, NEB, NEBL, NECAB2, NECTIN2, NEDD1, NEDD4, NEDD9, NEGR1, NEK10, NEK6, NEU1, NEURL1, NEUROG3, NFATC2, NFATC4, NFIA, NFIB, NFIC, NFIX, NFKB1, NFKBIA, NFKBIE, NFKBIZ, NGEF, NINJ1, NINJ2, NIPAL1, NKAIN2, NKAIN3, NKX2-1, NKX2-2, NKX2-3, NKX2-5, NLGN2, NLGN4X, NLN, NLRP12, NME7, NME8, NMUR2, NOAZFP, NOC2L, NOD2, NOL11, NOL4, NOL4L, NOS1, NOS2, NOS3, NOTCH2, NOTCH4, NOVA1, NPAS3, NPC1, NPEPPS, NPFFR1, NPR3, NR3C1, NR4A3, NR5A2, NREP, NRG1, NRGN, NRIP1, NRP1, NRXN3, NSF, NT5C1A, NT5C2, NTF3, NTN4, NTN5, NUCKS1, NUMBL, NUP205, NXN, OAS3, OCA2, ODF1, OGFOD2, OLFM4, OLIG3, OPCML, OPTN, OR2C3, OR8U8, ORMDL3, OS9, OSTCP2, OSTN, OTOL1, OTUD3, OTUD7A, OTUD7B, OTULINL, OVOL1, P2RX3, PACS1, PADI4, PAK2, PAK5, PALMD, PAM, PANX1, PAPOLG, PARD3, PARD3B, PARP1, PATJ, PAX1, PAX7, PAX9, PBX2, PBX3, PCBD2, PCDH1, PCDH10, PCDH15, PCDH7, PCNX2, PCSK5, PCSK9, PDE1A, PDE1C, PDE3A, PDE4D, PDE7B, PDE8B, PDGFC, PDGFD, PDGFRA, PDHX, PDS5B, PDZD2, PEPD, PER2, PEX14, PEX5L, PEX6, PFKFB3, PFKM, PGBD1, PGBD2, PGM1, PHACTR1, PHEX, PHF19, PHGDH, PHIP, PHLDA1, PHLDA3, PHLDB1, PHLDB2, PHLPP2, PHRF1, PICALM, PID1, PIDD1, PIGU, PIP4K2A, PITPNM2, PITX1, PITX2, PITX3, PJA1, PJA2, PKD1L3, PKD2L1, PKDCC, PKHD1, PKNOX2, PKP2, PLA2G2A, PLA2G4A, PLA2G6, PLAT, PLB1, PLCE1, PLCG2, PLCH2, PLCL1, PLCL2, PLD2, PLD4, PLEK, PLEKHA1, PLEKHA7, PLEKHG5, PLEKHM1, PLG, PLIN3, PLOD1, PLPP3, PLPPR4, PLS1, PLXNC1, PMAIP1, PML, PMM2, PNPLA3, PNPT1, POC5, PODXL, POFUT1, POGLUT3, POLR1H, POLR2A, POLR3B, POM121L2, POMC, POT1, POU2AF1, POU2F3, POU3F1, POU5F1B, PPARG, PPARGC1A, PPARGC1B, PPFIA2, PPFIA4, PPFIBP2, PPM1B, PPP1CB, PPP1R18, PPP1R3A, PPP2R2A, PPP2R3A, PPP2R3C, PPP3CA, PPP4R3B, PPP4R4, PRC1, PRDM1, PRDM14, PRDM16, PRDX5, PREX1, PRICKLE1, PRKAA1, PRKAB1, PRKAG2, PRKCB, PRKCE, PRKCH, PRKCI, PRKCQ, PRKD1, PRKD2, PRKG1, PRKG2, PRKN, PRL, PRLHR, PRMT6, PRNP, PROCR, PROX1, PRPH, PRPSAP2, PRR5L, PRRX1, PRSS54, PRTG, PRTN3, PSCA, PSMA6, PSMB10, PSMB7, PSMC3, PSMD3, PSMD6, PSMG1, PSORS1C1, PTBP2, PTEN, PTGER4, PTGFR, PTHLH, PTK2, PTK2B, PTPDC1, PTPN1, PTPN11, PTPN2, PTPN22, PTPN3, PTPRC, PTPRD, PTPRF, PTPRG, PTPRJ, PTPRK, PTPRT, PTTG1, PUM3, PUS10, PVR, PXK, PXMP4, PXT1, QKI, QPCT, RAB11FIP2, RAB31, RAB32, RAB38, RAB3C, RAB4B, RAD50, RAD51B, RAD52, RALY, RANBP9, RAPGEF6, RARB, RASA2, RASAL2, RASD1, RASGRP1, RASGRP3, RASSF3, RB1, RBBP8, RBFOX1, RBFOX3, RBKS, RBM20, RBMS1, RBPJ, RCAN1, RCC2, REEP1, REEP3, REL, RELN, RERE, RESF1, RET, REV3L, REXO4, RFT1, RFWD3, RFX3, RFX7, RGMA, RGS1, RGS14, RGS16, RGS22, RGS6, RGS7, RHAG, RHOA, RHOB, RHOU, RIC8A, RIGI, RIMS1, RIN3, RIPK2, RIPK4, RIT2, RMI2, RNF111, RNF114, RNF115, RNF13, RNF149, RNF213, RNF43, RNF6, RNLS, ROBO1, ROBO2, ROR1, RORA, RORC, RPL27A, RPL3L, RPL5, RPL6, RPLP1, RPS2, RPS21, RPS26, RPS6KA4, RPS6KA5, RPS6KB1, RPTOR, RREB1, RRM2B, RSPO3, RTEL1, RTKN2, RTN4RL1, RUFY1, RUNX1, RUNX3, RUSC2, RYBP, RYR2, SAE1, SALL1, SAMD10, SAMM50, SATB1, SATB2, SBF2, SBNO2, SCARB1, SCD5, SCFD2, SCGN, SCIMP, SCIN, SCMH1, SCML4, SCN10A, SCN1A, SCN2A, SCN3A, SCN3B, SCN5A, SCN7A, SCNN1A, SCO1, SDC4, SDCCAG8, SDHAF4, SDR16C5, SDS, SEC16A, SEC16B, SELL, SEMA5B, SEMA6A, SEMA6D, SERPINA1, SERPINB6, SERPINB7, SERPINB9, SETBP1, SEZ6L2, SFTA2, SFTPD, SGCA, SGCG, SGCZ, SGO1, SGSM1, SGSM3, SH2B1, SH2B3, SH2D4B, SH3BP2, SH3GL2, SH3PXD2A, SHC4, SHOC1, SHROOM3, SIAH2, SIGLEC5, SIK1, SIK2, SIK3, SINHCAF, SIPA1L2, SIRT3, SIX1, SIX6, SKAP1, SLA, SLAIN2, SLAMF6, SLAMF7, SLAMF8, SLC10A2, SLC12A8, SLC12A9, SLC14A1, SLC14A2, SLC15A2, SLC15A4, SLC16A13, SLC16A8, SLC17A4, SLC1A1, SLC22A1, SLC22A3, SLC22A5, SLC24A3, SLC24A4, SLC25A24, SLC25A26, SLC25A43, SLC25A44, SLC26A11, SLC27A6, SLC28A3, SLC29A3, SLC2A4RG, SLC2A9, SLC30A8, SLC34A1, SLC35D3, SLC35F1, SLC39A11, SLC39A8, SLC41A1, SLC44A2, SLC44A4, SLC45A2, SLC4A7, SLC6A15, SLC8A1, SLC9A8, SLC9B1, SLCO1B1, SLCO3A1, SLCO6A1, SLF2, SLIT1, SLIT3, SMAD3, SMAD7, SMARCD3, SMC2, SMG6, SMIM13, SMIM20, SMIM43, SMURF1, SMYD2, SNCA, SNCAIP, SNRNP27, SNRPA1, SNRPD2, SNTB1, SNX19, SNX29, SOCS2, SOCS6, SORCS2, SORCS3, SORD, SORL1, SORT1, SOX1, SOX11, SOX17, SOX5, SOX8, SP140, SP4, SPAG17, SPATA18, SPATA31D1, SPATA33, SPATS2L, SPIB, SPINK2, SPPL2A, SPPL3, SPRED2, SPRY2, SPRY4, SPSB2, SPSB4, SPTLC3, SQSTM1, SRBD1, SRC, SRCAP, SRD5A2, SRGAP1, SRP9, SRR, SRRM4, SSPN, ST3GAL1, ST3GAL3, ST3GAL4, ST6GAL1, ST6GALNAC3, ST8SIA4, STARD13, STARD3NL, STAT3, STAT4, STAT5B, STAT6, STING1, STK32B, STK33, STK39, STN1, STT3A, SUCLA2, SUCLG2, SUGCT, SULT1B1, SULT2A1, SUN1, SUPT3H, SUSD1, SV2C, SVEP1, SWAP70, SYK, SYMPK, SYN2, SYNE1, SYNE2, SYNPO2L, SYT16, SYT4, TAB1, TAB2, TAFA2, TAFA5, TAGAP, TANGO6, TAOK3, TARDBP, TASL, TATDN1, TAX1BP1, TBC1D1, TBC1D4, TBC1D5, TBK1, TBL1XR1, TBX1, TBX15, TBX3, TBX5, TCERG1L, TCF19, TCF21, TCF3, TCF4, TCF7, TCF7L2, TCHH, TCL1A, TCN2, TDRKH, TEF, TEKT5, TENM2, TENM3, TENM4, TENT4B, TENT5A, TERT, TET2, TEX14, TFAP2B, TFCP2L1, TFEB, TFF1, TFPI, TFRC, TGFB1, TGFB2, TGFBI, TGFBR1, TGFBR2, TGFBR3, TGM3, TH, THADA, THNSL2, THRB, THSD4, THSD7A, THSD7B, TICAM1, TIGAR, TIMM23, TIMMDC1, TIMP2, TIMP3, TIPARP, TKTL1, TLE1, TLE3, TLE4, TLR1, TM4SF4, TM9SF4, TMA16, TMC2, TMCO1, TMEM108, TMEM132E, TMEM154, TMEM163, TMEM176A, TMEM18, TMEM181, TMEM217, TMEM229B, TMEM237, TMOD1, TMPRSS11D, TMPRSS11F, TMPRSS2, TMPRSS5, TMTC1, TNF, TNFAIP2, TNFAIP3, TNFAIP8, TNFRSF10A, TNFRSF11A, TNFRSF13B, TNFRSF14, TNFRSF19, TNFRSF1A, TNFRSF6B, TNFRSF9, TNFSF10, TNFSF11, TNFSF12-TNFSF13, TNFSF13, TNFSF13B, TNFSF14, TNFSF15, TNFSF18, TNFSF4, TNIK, TNIP1, TNKS, TNNI3K, TNNT2, TNR, TNRC6B, TNS3, TNXB, TOB2, TOGARAM2, TOM1, TOX, TOX3, TP53, TP53INP1, TP63, TPCN2, TPM1, TPO, TRA, TRAF1, TRAF3, TRAF3IP2, TRANK1, TRAPPC11, TREH, TREM2, TREML2, TRIB1, TRIB2, TRIM13, TRIM26, TRIM31, TRIM35, TRIM46, TRIP4, TRMT9B, TRPA1, TRPM3, TRPM8, TSBP1, TSC1, TSC22D2, TSFM, TSHR, TSHZ1, TSLIG3A, TSLP, TSNARE1, TSPAN15, TSPAN16, TSPAN32, TTC28, TTC6, TTN, TTYH1, TUBA8, TXNRD2, TYK2, TYR, TYRP1, UBAC2, UBASH3A, UBE2D1, UBE2E2, UBE2L3, UBE2Z, UBE4B, UCK2, UCN, ULK4, UMAD1, UMOD, UNC13A, UNC5CL, UNC5D, UPF3A, USP1, USP25, USP3, USP31, USP34, UST, VAMP3, VANGL2, VARS2, VAV3, VCAM1, VDR, VEGFA, VEZT, VGLL3, VIP, VIPR2, VMP1, VPREB1, VPS13C, VPS26A, VRK2, VSNL1, VSTM1, VTI1A, VWA8, WAC, WDFY3, WDFY4, WDR1, WDR12, WDR17, WDR27, WDR36, WDR37, WDR43, WDR76, WFS1, WIPF1, WNK1, WNT10A, WNT2, WNT2B, WNT3, WNT4, WSCD1, WT1, WWOX, XDH, XIRP2, XKR6, XPO1, XPO7, XRCC2, XRCC4, XRCC6, XXYLT1, YAP1, YDJC, YTHDF3, YWHAE, ZBED3, ZBTB10, ZBTB16, ZBTB20, ZBTB38, ZBTB46, ZC2HC1A, ZC3H11A, ZC3H12C, ZC3HC1, ZCCHC14, ZCWPW1, ZEB2, ZFAND3, ZFAND6, ZFHX3, ZFHX4, ZFP36L1, ZFP42, ZFP64, ZFP90, ZFPM1, ZFPM2, ZMIZ1, ZNF184, ZNF217, ZNF230, ZNF257, ZNF322, ZNF346, ZNF365, ZNF367, ZNF385D, ZNF462, ZNF536, ZNF623, ZNF638, ZNF652, ZNF71, ZNF726, ZNF728, ZNF774, ZNF804A, ZNF816, ZNRF3, ZPLD1, ZSCAN12, ZSWIM6, ZZEF1, ZZZ3
